Paper: PMC6040605
Gene lists read by software from the paper's tables and supplementary files (Rummagene). Names were converted to human gene symbols, whatever the organism studied; row order is not kept.

Column: main.nxml--Symbol
Caption: presence of either BM-MSC or CMPC, as shown in the Venn diagram (see also **Table 2**)  86 altered genesASB2ASB9DDX4DEPDC1DHRS2EBNA1BP2GINS2HIST1H1AHIST1H2AIHIST1H2BCHIST1H2BLHIST1H3JHIST2H2ABHIST2H2BFHIST3H2BBMCM2POLR3GRANBP1S100A2TERTAPOBEC3BBSPRYCAMK1CCNB1DAPP1GAD1GALNT18GLDCKLK1MBNCF2NME1ODF1PAICSPLCG2PTPN3SERPINB10STON2TPRG1ART3CCR2CHRNA6CLECL1CPNE5ENPP2GAP43GJB2GNA14HCAR1IGHMIL17RBIL23RMYO3BNINJ2TNFRSF8CGREF1EBI3FBLN5IFNGIL17AIL17FIL5IL9LTANAPSAPRG4TNFSF15C4orf26CDC20P1CKS2COX17P1HMSDHPDLHSPE1P2LINC00158LINC00877LINC00892LINC01132LINC01281NAPSBPAICSP4PHBP3PIK3CD-AS2RCAN2RNU5A-8PSLC16A9
Genes (70): CAMK1, TNFRSF8, H2BC26, HPDL, CCNB1, IL17RB, DHRS2, IL5, LTA, DAPP1, S100A2, ENPP2, H1-1, MB, TERT, H2AC13, APOBEC3B, H2BC13, PRG4, NCF2, EBI3, CCR2, ART3, PTPN3, CGREF1, EBNA1BP2, GNA14, GALNT18, GJB2, DEPDC1, ASB2, ODAPH, H2BC18, BSPRY, HCAR1, NINJ2, NAPSA, RANBP1, MCM2, NME1, CHRNA6, GAD1, SERPINB10, IL9, GINS2, ODF1, IL17A, HMSD, FBLN5, IFNG, TPRG1, GLDC, GAP43, PAICS, H2AC21, IL23R, DDX4, TNFSF15, SLC16A9, RCAN2, IL17F, ASB9, CKS2, PLCG2, STON2, POLR3G, H3C12, KLK1, MYO3B, CPNE5
